Paper: PMC10912129
Gene lists read by software from the paper's tables and supplementary files (Rummagene). Names were converted to human gene symbols, whatever the organism studied; row order is not kept.

Column: 41467_2024_Article_46023.nxml-Table_1-Nearest_gene_s
Genes (28): ARB2A BLVRA C16orf95 CCDC88C CD34 CELF4 CTTNBP2 DAAM1 DPYSL2 EEF1AKMT2 EPHA3 GATA5 GMNC HGF INPP5D MAPT MYO16 NUAK1 PAPPA PLEC POLR1F RABGAP1L SEMA3A SLC39A8 SLC45A4 SLC4A10 STRN WNT16

Column: 41467_2024_Article_46023.nxml-Table_1-Candidate_causal_gene_s
Genes (17): CCDC88C CELF4 CTTNBP2 DAAM1 DPYSL2 EPHA3 GMNC HGF MAPT MYO16 NUAK1 PLEC SEMA3A SHTN1 SLC39A8 SLC4A10 STRN

Column: 41467_2024_46023_MOESM3_ESM.xlsx-Supplementary_Table_1-Nearest_gene_s
Genes (136): ABCB9 ABR ACKR3 ADAMTS18 ADGRV1 AGBL5 ANGPT1 ANP32B ANXA13 ARB2A ARG1 ARID5B ARL17B ASAH2B BCL11B BLVRA BRD7 BRSK2 C16orf95 CABYR CACNA2D1 CALCRL CAMTA1 CAPN13 CCDC34 CCDC88C CCER1 CD34 CDK2AP1 CDKN3 CELF4 CENPK CENPO CEP120 CGREF1 CHMP4C CHMP7 CHRM3 CLASP2 CPED1 CSGALNACT1 CTTNBP2 CYP1B1 CYP26A1 DAAM1 DBNDD1 DNAJC1 DOCK10 DPP4 DPYSL2 EEF1AKMT2 EFNA5 EPHA3 EVC2 FAF1 FAM120AOS FAM3C FSTL5 GATA5 GMNC GNA12 GOPC GPM6B GRHL3 HGF HNRNPH1 IER3 INPP5D IPO9 ITPR2 ITPR3 KCNK2 KIAA0825 LMO4 LPAR1 LRCH1 MAPT MAS1L MIB1 MLLT10 MR1 MRPL14 MYO16 NAV3 NCOA1 NEFM NLGN4X NT5C1B NUAK1 PAPPA PCCA PITPNM2 PLEC POLR1F POU2AF2 PPP4R3A PRKAG2 PTPRJ RABGAP1L RASGRP3 RBFOX1 RC3H2 RFX3 RHOU RNF157 RP1L1 RRAS2 SBF2 SBNO1 SEMA3A SEPTIN9 SHTN1 SKIDA1 SLC26A7 SLC39A12 SLC39A8 SLC45A4 SLC4A10 SOCS6 SPATA18 SPATA2L SSH2 SSR1 STAT5B STRN STRN3 TBC1D10B TF TNFRSF9 TRIM65 UCK2 UNC5CL UQCC1 WNT16 XKR6 ZSWIM6

Column: 41467_2024_46023_MOESM4_ESM.xlsx-Supplementary_Table_2-Nearest_gene_s
Genes (47): ADGRV1 ANP32B ARB2A ASAH2B BLVRA BRD7 CACNA2D1 CAMTA1 CCDC88C CCER1 CHRM3 CLASP2 DAAM1 FSTL5 GATA5 GMNC HGF HNRNPH1 IPO9 ITPR2 KCNK2 KIAA0825 LMO4 LPAR1 MAPT MRPL14 NAV3 NCOA1 NLGN4X NUAK1 PAPPA POU2AF2 PRKAG2 RABGAP1L RASGRP3 RFX3 RNF157 SEMA3A SLC39A8 SLC4A10 SPATA2L SSR1 TF UCK2 UQCC1 WNT16 ZSWIM6
